Source: Rummagene, which extracts columns of genes from supplementary tables. Genes are given as human symbols even where the study used another organism, and not in the table's order.

Genes (26): ATP1A1, DCD, SFN, PI4KA, KARS1, HADHA, WFDC2, EEF1G, LAMC2, MDK, KRT13, PIGR, GPI, CFD, PSMD1, SERPINA3, SERPINA5, HSPA2, TLN1, PDCD6IP, ANXA8L1, SLPI, CCN2, UBE2D3, MYL11, VCL
Column: ijms-24-01038.nxml--Gene_Symbol
Caption: imputed source proteins were detected in at least two replicates of all analyzed samples (**Table 2**)  The list of proteins distinguishing IUI from IVF cohorts. Those proteins were quantified in at least two replicates of all samples and have Wilcoxon test p values below 0.05. The protein intensities in the IUI and IVF columns are reported as medians with the minimum and maximum values of the log2-transformed aggregated intensity shown in parentheses. Log2 fold changes were calculated based on the median values and are reported as IUI/IVF ratios. Tissue expression data are from the Human protein atlas [20]WFDC2HADHADRIP4PSMD1SERPINA3CTGFGPILAMC2SERPINA5PI4KASLPISFNPIGRMDKDFHSPA2EEF1GFLJ00385CSTS3UBE2D3KARS1TLN1MYL11DCDANXA8L1ATP1A1VCLKRT13

Paper: PMC9863546
